Gene lists read by software from the paper's tables and supplementary files (Rummagene). Names were converted to human gene symbols, whatever the organism studied; row order is not kept.

Genes (87): THBD, HSP90AB1, PIM1, IFNG, NOS3, EGF, ACHE, GOT1, CYP1A2, ACACA, CA2, PIK3CG, TOP2B, VCAM1, SOD1, COL3A1, RB1, VEGFA, CDK1, GJA1, PLAT, MAPK1, PLAU, TNF, COL1A1, AR, CYP19A1, POR, IL6, GSTP1, MAPK14, CDK2, NOS2, CCL2, EGFR, BCL2, MAOB, GSK3B, KDR, ABCC1, MAPK3, GSTM2, CHEK1, CASP7, F3, PPARG, MAOA, CAT, AKR1C1, AHR, XDH, AKR1C3, HMOX1, ESR1, MET, CTSD, APP, HSPA5, JUN, CDK4, PRKACA, TOP1, GSTM1, IL1B, LDLR, TP53, PPP3CA, MMP3, MMP1, ODC1, ALOX5, INSR, PTGS1, GSR, MAPK8, NR3C1, CYP3A4, CCNA2, MPO, PTGS2, PPARD, PON1, FASN, SELE, MMP2, TOP2A, IL2
Column: BMRI2021-6623912.nxml--Gene_name
Caption: on the compound-target network. We investigated a total of 39 pairs of ligand-protein interaction (**Table 3**)  Results of 18 hub targets and related compounds of molecular dockingIL6TP53VEGFAJUNTNFMAPK1MAPK8EGFPTGS2MAPK3EGFRESR1IL1BCATCCL2MAPK14MMP2NOS3

Genes (18): TP53, IL1B, EGFR, MAPK14, VEGFA, MAPK1, CAT, IL6, TNF, NOS3, MAPK3, MAPK8, CCL2, MMP2, ESR1, PTGS2, JUN, EGF
Column: BMRI2021-6623912.nxml--Targets

Paper: PMC8437630
